Source: Rummagene, which extracts columns of genes from supplementary tables. Genes are given as human symbols even where the study used another organism, and not in the table's order.

Genes (19): ABRA, CITED2, DDIT4, FBP2, FEZ2, MIDN, MYF6, MYLK4, OTUD1, PITX1, RCAN1, RPL36AL, RRAD, SLC25A25, SLC2A5, SMTNL2, VGLL2, ZBTB16, ZFP36
Column: 13075_2016_Article_1215.nxml--Gene_ID
Caption: expression of genes associated with connective tissue, dental, and dermatological diseases (Fig. 1; Table **4**)  Novel network genesFold changeBTF3CTDP1DDRGK1DIO1EDARADDEIF2AK1FKBPLGUCY2DIFT57IRAK1BP1KMT2CLAMB1MAZMYL4NFkB2NOP14OGG1PKD2POLR2J2/POLR2J3PPP4R4RHOHS100BSCINSTC2TAF1TNFRSF12ATNFRSF18

Paper: PMC5260091
